Paper: PMC7612729
Source: Rummagene, which extracts columns of genes from supplementary tables. Genes are given as human symbols even where the study used another organism, and not in the table's order.

Column: EMS143940-supplement-Supplementary_tables_1_7.xlsx-Supp_table_3-Up_target_genes
Caption: promoter- and enhancer-associated histone modifications (H3K4me1, H3K4me3, H3K27ac and H3K27me3) (Extended Data Fig. 1a,b, **Supplementary Table 1**)
Genes (125): FRY, MME, FOXA1, GMPR, DOCK11, HEY1, ERMN, PCDH7, KAT2B, LRRC38, NACAD, ANGPTL4, SLC25A35, BICD1, FAM43A, CAMK2N1, ID4, SYNJ1, TNC, PABIR3, NRXN1, CABYR, ERVMER34-1, TET2, BAMBI, PLCXD3, LACTB, FMN2, CAPN13, HLA-DQB2, COL23A1, PVR, PEG10, ARHGAP42, GDF3, IFI16, ACHE, NRCAM, TRIL, TMEM51, ACVR1, GABRA3, NECAB1, EOMES, CNR1, CXCL14, APELA, CPEB1, HDAC9, CXCR4, RAB15, HLA-DQB1, SOX5, CRYM, RASSF2, ZNF516, RASD1, TFAP2A, PRDM1, ADAMTS15, ENO2, MSC, SLC4A8, TRIM22, SPSB2, LMO3, TNFRSF19, SOX21, MYB, SLC5A7, ST8SIA3, RET, FGF8, CASP10, CBFA2T2, TRPC6, IRX1, SGK1, TAGLN3, MERTK, GRHL1, DNMT3B, IGF1, TMEM14A, RAB3B, SHROOM4, TMEM64, TRIM2, ACKR3, PLXNA4, USP44, GSTA4, ELF3, SH3BP5, MYC, FIGNL2, GLIPR2, CACNA2D2, SPX, CCBE1, PCSK1N, MUC4, PSMG4, LAMA4, SOCS4, PSORS1C2, COLEC12, ACSF2, PABPC5, TUBA1A, ATP8A1, ACADL, GSTA1, SLC16A10, DAPK2, PDPN, GSC, CA8, TTLL7, LBH, DDIT4, RALB, PTPRZ1, SPART, ADAM8

Column: EMS143940-supplement-Supplementary_tables_1_7.xlsx-Supp_table_4-Up_target_genes
Caption: promoter- and enhancer-associated histone modifications (H3K4me1, H3K4me3, H3K27ac and H3K27me3) (Extended Data Fig. 1a,b, **Supplementary Table 1**)
Genes (181): BCAT1, POLR3G, TNFRSF8, CEP19, EPHB6, LRRN2, VAV3, ENO2, ST8SIA2, CBFA2T2, GPRIN3, ODAD2, EPS8, KANK3, GFPT2, GTSF1, ADAM8, DNAJC22, PROX1, TFPI2, FLT1, ADAMTS15, NEURL1, LDB2, BRINP1, FOLR1, FAM131B, MAML2, ATG9B, ZIC5, SOCS2, TTC29, ANK2, PRDM5, GFRA1, POSTN, ONECUT2, CDC25B, KCND2, PCDHAC2, ZIC3, GDPD1, GAD1, SNX10, CDCA7L, USP44, MPPED2, TNNT1, ARHGEF17, SYT4, DNMT3B, TUBB2B, HTR1B, ATP6V1C2, SLC4A3, RALB, P2RY1, NFIA, PCBP4, DDIT4, PCSK1, RGMB, ATOSA, SOX15, PPP2R2B, DACT1, SMOX, HHAT, CLDN4, HID1, EOGT, KCNT1, DEPP1, TUBB2A, VCAN, MYOCD, PROK2, FGFBP3, PSMG4, PCSK1N, FAM110A, TAP1, B3GALT5, TMEM88, GPRC5C, TRIM22, PADI2, CHST4, FOXB1, LPIN1, TCF7L1, SPART, SHC2, LMO3, TPST2, CAPN12, TNIK, EOMES, ANO9, ZSCAN2, AQP3, VENTX, SAMD11, FST, ARHGEF25, SOBP, MGLL, MXD4, RSPO3, NANOS3, SNTB1, TCEA3, PBXIP1, DNAH1, NELL2, GDAP1, TNFSF11, SOWAHA, KCND1, NCALD, KITLG, PCDHAC1, ANKRD65, CDK14, CAV1, ABCG1, LYNX1, KCNN2, MYC, SOX2, CAMK2N1, MXRA8, ZEB2, SEMA3C, GRIA3, GPHA2, MACC1, ASIC1, LGALS1, LASP1NB, TTLL7, CEMIP2, ZIC2, LPAR3, GRHL1, TRIB1, CNTNAP2, SYTL5, RIPOR3, TRPM3, ST8SIA3, ERVW-1, RGS3, SPX, SP5, HAS3, CYP1B1, SEMA4A, MYL3, CERCAM, FGF8, RTN2, MATCAP2, SLC1A3, RUNX1T1, SNPH, SLC6A15, LOXHD1, BCL11A, CDK18, PITX2, FAM124B, IRAG1, LIPH, CPEB1, ADGRG1, SALL3, TNFRSF11B, P2RY6, TRPV6, RAC2

Column: EMS143940-supplement-Supplementary_tables_1_7.xlsx-Supp_table_5-TFAP2C_SOX17_PRDM1
Caption: promoter- and enhancer-associated histone modifications (H3K4me1, H3K4me3, H3K27ac and H3K27me3) (Extended Data Fig. 1a,b, **Supplementary Table 1**)
Genes (400): MAN1C1, SCP2, FRAT1, MT2A, F2RL1, BCAR3, FRY, PRKAR2B, VWA5B2, NABP1, KCNMA1, OVOL1, FLVCR2, UBTD1, FILIP1, TUFT1, FNDC10, CTSA, FOLR1, GLI2, TMEM65, SLC16A4, GSTA3, ETV4, HAPLN1, IFITM3, GALNT6, CABLES1, CPXM2, TRAPPC9, LMF1, FBXL15, RASGEF1A, ABCA1, HID1, CNTLN, RNASE1, MKRN1, SLC4A3, AMD1, RRP9, TRIM8, ZSWIM4, TRMT9B, CIMAP3, PTCH2, ECE1, NAV1, WNT9B, NKX1-2, NSMAF, RARRES2, HABP4, ARRB1, HDC, NATD1, COQ8A, ANKS4B, SPSB2, ECHDC2, ATAD3C, ADAMTS2, IRF4, LRRC37A3, CCDC88A, ARL4D, KLHDC8A, MMP24, MSL2, PSORS1C2, PRR15, MCCC1, B3GNT7, ARHGAP4, GNAL, IGF1, SHC2, ANOS1, TTC8, PHTF2, IRF7, ABTB1, IL32, SPN, FRMD6, SLC16A5, FAM43B, GSN, KRT9, CASP10, HS3ST3B1, TMCC2, SLC2A11, MAP4K1, ZSWIM3, IFI6, LLGL2, NFIB, EGR3, HERC5, SNX24, MAST2, APOC1, UPP1, GMPR, CHODL, VASH1, PHETA2, DGKD, KCTD15, NFKB2, CBX3, KCNMB1, KIT, UMODL1, CFAP119, CPEB1, TMEM150C, MYLK3, KCNK12, SLC60A1, MFAP3L, SMPD1, MAST4, C1orf115, BLOC1S3, TRIQK, FHL3, PACS1, CHST2, LOXL2, ADAMTSL3, MEDAG, SLC16A10, CHST12, FAM13A, ADAMTS8, CDC14B, TMEM86A, OBSL1, ALDH4A1, RTL8C, HK1, NANOG, CAVIN1, ANXA2R, NEK3, MSRA, CCND2, CXCR4, FAAP100, ARSJ, POU5F1, NACAD, CCPG1, PIP5K1B, SHISAL2B, ATP23, SUGCT, SMARCA2, CACNA2D3, KANK4, ANO2, AGL, PCP4L1, FXYD6, SIDT2, WNT7A, DCLK1, SCGB3A2, LAPTM4A, TRNP1, CTC1, INO80D, MOSPD1, CEMP1, CD58, ACOT8, PTPRU, WDFY2, PLPP2, GPER1, ADAMTS15, ESRRB, JAZF1, MAP3K6, TSC22D2, SPSB3, ADCY5, FUT4, SSUH2, AWAT2, USP32, EEF1A1, GPX2, AIRE, NANOS3, CTSL, GUCA1A, WNT2, TOM1L2, NLRP12, PEMT, ATOSB, MBP, ANGPTL4, PCSK1N, SERPINI1, MYC, GPHA2, SPTLC2, MLXIP, CATSPERG, SLC49A3, BLACAT1, MUC4, NCALD, GPRC5B, CALHM2, MAP3K1, NPEPL1, APCDD1, ARID1B, MCL1, NEURL1, AFAP1, ORAI1, KDM4C, TIAM1, MVP, ABCG1, ALOX5, UGT8, FOSL2, VTCN1, BHLHE40, SAT1, SPHK1, TENT5B, NPHP4, VWA1, TMEM144, MYB, FAM124B, GSTA2, PPP1R16B, ARID5B, BNC2, PDP1, TEX2, BEST1, IFIT5, SMAGP, PLEKHA7, ATP11A, SMIM14, ENO2, CA2, IL4R, QPCT, ZHX2, YPEL2, IL6ST, AFAP1L1, IER2, TRIM2, TMEM184B, SBNO2, TSPAN9, ETV5, MAFF, ANG, SLC28A3, NR4A1, RGL1, KIF16B, ZNF517, ST3GAL5, TAC3, ANGEL1, C13orf42, DNA2, DGKH, NRXN1, LEFTY1, SEPTIN6, CDH3, CSRP1, MPC1, USP28, DEPP1, GSTA1, TGIF2, TBC1D23, CTSC, GXYLT2, LARP1B, NSMCE4A, CYB5R1, NEFH, MKNK1, NFKB1, HUNK, TOR4A, ZNF296, RPS6KA5, DHRS3, TMC5, LPIN1, PIM2, BIN1, CCDC149, RIN3, SLC40A1, STOM, RTL8B, HSD3B7, TMEM132D, KYNU, PABIR3, RAB3B, PC, NRBP2, PPM1K, AK4, ABHD14B, CCSAP, CRPPA, ADD2, KCNE5, LDLRAP1, FGF16, CASP8, EEA1, CFLAR, KLRG2, FGFBP3, WFS1, SCPEP1, RASSF2, PDZD4, KDM4B, YPEL3, SSC4D, TMEM51, KAZN, RAD54L2, HEG1, ASRGL1, PMEPA1, DDX60, QDPR, SNX2, INPP5F, GALT, ATP6V1C2, S1PR3, ST8SIA6, S100A10, WDR19, TNRC6C, CLEC6A, ABCC2, CYBRD1, STAT2, PPP1R35, NCBP2AS2, SGCE, PRDM1, GPRC5A, BCO2, TNFRSF21, XRN1, TFAP2C, SHISA3, CYP2S1, MTCL1, OSBPL3, FAAH, EPB41L2, ETFB, FOXO3, SMIM10L2A, RPUSD3, HECA, TBC1D5, LCP1, CPEB2, SGK1, PLPP4, CRISPLD2, WSB2, AQP3, PECAM1, MAP1B, RAB15, ECEL1, FTH1, FAM124A, CAPN13

Column: EMS143940-supplement-Supplementary_tables_1_7.xlsx-Supp_table_6-TFAP2C_PRDM1
Caption: promoter- and enhancer-associated histone modifications (H3K4me1, H3K4me3, H3K27ac and H3K27me3) (Extended Data Fig. 1a,b, **Supplementary Table 1**)
Genes (462): PI4KA, IL23A, CLDN10, LRRN1, HAPLN1, PDLIM2, ZFTA, NEFL, GNA13, GLCCI1, PRKAG2, ADGRL2, PIK3C2A, TLL2, HOXA1, ID4, PRDX1, USP49, ARL6IP5, SLC16A3, BASP1, DENND11, CALCB, DNAJC15, SEMA6D, TRAF3, ARFIP1, FZD6, MAPK12, ATP8B3, ERRFI1, TPM1, TOR4A, CDKN1A, SPRY2, PGPEP1, TOX, TNFRSF10B, ELMO1, NYNRIN, LAYN, TIMP2, LRP2, GREB1L, JUN, ANKRD33B, HES6, ARHGAP8, GAL3ST3, ARNT2, DSE, ZNF792, TAPBP, DNAL1, TRIM33, PROSER2, AJUBA, ABRAXAS1, DECR1, ISG15, PRKCQ, SCAND3, SEMA6A, SLC30A1, COL2A1, GPR19, EIF4E3, LARGE2, TMEM79, LHFPL6, ST8SIA2, MRAP2, VCAN, TLE5, TC2N, MEIS3, SPATS2L, SPART, SLC2A12, FOXA3, LAMB1, LINGO1, DLC1, KLF6, SELENOI, CCNJL, DCBLD1, DNAJC6, SLC7A7, FREM2, MED13L, GATM, YPEL5, SYDE2, SEMA3D, SAMD14, NETO1, SERTAD4, ST6GALNAC5, SHANK2, DRAXIN, RHOBTB1, ODC1, PLCH1, TRERF1, BCL11A, DOK7, CEMIP2, PNRC1, BMP2K, HEY2, RGS9, REEP5, SP8, DUSP6, TIFA, MGST2, FOXA1, GALNT18, CYP4X1, ADGRG6, SHD, ZIC3, ZBTB22, JADE1, ARHGAP23, TBC1D9, SKIDA1, FZD10, PRKG1, FADS1, FBXO5, AHNAK, SGPP1, HSD11B2, NECTIN2, CD24, DZIP1, TNNC1, TMEM171, NLGN2, ITGB5, NRXN3, ANTXR1, IGF1R, GULP1, ACTN3, PGAP1, SEMA3B, MAML3, TNFRSF10D, TUNAR, BID, EFS, MCOLN3, NINJ1, ARHGEF40, CRABP1, HAS2, ANP32E, ALMS1, AP1S1, ADAMTS6, BCL9L, LRRC20, ANKRD50, BTG1, ZFP62, ADAM22, CALB1, PLXNB2, PRPH, HHIP, RARG, KIAA0040, PALLD, CHST3, TBX3, CAPRIN2, LAP3, LAMA1, PRKCH, FLNB, SYT16, IL17D, ARMC9, DCAF6, ADSS1, HPCA, GREM2, ACADM, LIPA, DACT1, GYPC, HS6ST1, MDK, MRGPRF, CD34, TCEAL9, IRF2BP2, STARD4, TESK2, AMER2, HOXB9, SNAP29, PAQR3, SYNGR3, ADRA2C, DMKN, SALL3, MSX1, B3GNT5, RNASEH2B, NOTUM, FBN2, CHCHD10, SLC4A4, BCAT2, RHOB, TMPRSS2, MATN3, CGNL1, ROR1, TUBB2A, LCA5, PARM1, GATA2, B3GALT1, SYT11, RIPOR1, ARHGAP27, EVA1B, SEZ6L, LRATD2, HOXB7, TSPAN12, EFNA3, NRARP, NBPF1, SSBP3, SEMA5A, BTG2, RIT1, FAS, ESRRG, SDC1, CPNE2, SLC16A9, PKNOX2, PIGM, PEA15, MTARC1, GLI3, EOMES, CGN, RASGRF2, MEIS1, RUNX1T1, CTDSPL, GRHL2, FGF18, B3GALNT1, CLIC6, DDAH1, KLHDC8B, NOTCH1, CARMIL2, MIMS2, TCF7L2, ALCAM, DCDC2, TMEM54, CYP2U1, FSBP, TFAP2A, IMPDH1, PRR14, FAM149A, DSC2, NIPA1, KCTD17, EFNA1, BCAT1, PLPP3, TNFAIP8, CXXC5, CCDC136, GCNT4, TNFAIP2, DLX3, ABCG2, NHSL3, UBE2L6, UNC13A, OSBPL9, ARHGAP29, NPR2, DDB2, NRXN1, ADGRG5, DLG2, PKN1, DRAM1, NACC2, SVIL, SP6, RCOR3, HOXB6, ZNF445, VSTM2A, JDP2, WNT5A, ROBO1, MANEAL, OBSL1, PPP1R13L, C19orf12, MCUB, TRIM11, ANG, ANGPTL2, TPD52L1, DAPK2, TMEM200C, ZFHX3, DNMT3B, SLC9A7, SKA1, CAMK1, FAM110A, RCOR2, ZFP36L1, PRDM5, ETS1, CMBL, PDGFRB, EPSTI1, SETD7, DDAH2, NEDD9, C8orf58, SSBP2, RCBTB1, BAG2, BMF, ZNF256, LYPD6, ALPK3, PIERCE1, SEMA5B, PARP8, CNTNAP2, STEAP2, EPHA2, SHISAL2B, CCND1, SIAE, KLF5, GFPT2, CLDN4, SESN3, SEMA3G, EFNA5, EPS15, PLD5, YAP1, RGL2, XYLT2, GAREM2, IGSF9, SOCS3, KCNV1, NMRK2, PREX2, MAP3K21, OBI1, RILPL2, ISL1, B3GAT1, PLCL2, IGFBP4, SPON1, VANGL1, PRAG1, B3GNT9, MLLT10, MAP2K5, TP53I11, MSL1, XYLT1, ARHGAP45, CD3D, FBP1, RASSF8, CRYBG2, AUTS2, WNT5B, SMIM14, SH2B3, AMOTL1, CHMP4C, ZNF83, FGF10, GPRIN3, TRAF5, ZNF850, SCCPDH, STK33, PATJ, DNM1, RILPL1, IGDCC3, HTR1D, CKAP2L, SLC2A6, POPDC1, EPB41L4A, CCN2, P4HA2, PRICKLE1, CHST15, ACBD5, SGMS1, ARHGEF19, HSPB8, MPP2, TLCD3B, SLC26A2, VWDE, BMAL2, CRADD, IRS1, GNG4, SLC25A22, LYRM1, HOXB8, EPN3, CACHD1, CRACR2B, NEBL, MAGI2, TAGLN2, NID1, C9orf72, H2AC25, RIOK1, CBLN1, SERINC5, GLA, ZCCHC12, UTRN, KCNQ2, TMEM254, CHML, FREM1, IGDCC4, ESRP2, ITGAV, SATB1, SERTAD2, WWTR1, PAQR8

Column: EMS143940-supplement-Source_data_Figure_7.xlsx-Fig_7b-Target_Name
Genes (10): SOX2, CD38, NANOS3, PRDM1, SOX17, NANOG, KLF4, TFAP2C, TFCP2L1, POU5F1
